Source: Rummagene, which extracts columns of genes from supplementary tables. Genes are given as human symbols even where the study used another organism, and not in the table's order.

Genes (14): BDH1, CERS6, FOXA1, FOXO3, HDAC1, INSIG1, OXCT1, PRKAA1, RAB9A, SCD, SLC2A1, SQLE, STAT1, STAT2
Column: 40170_2024_339_MOESM1_ESM.docx-0-Gene_name

Paper: PMC11134656
